Source: Rummagene, which extracts columns of genes from supplementary tables. Genes are given as human symbols even where the study used another organism, and not in the table's order.

Genes (11): DENND2A, HHAT, HMCN1, LARGE1, MED13L, NEDD4, PDS5B, PLCH1, SF3B3, WASF1, ZNF772
Column: pone.0112687.s003.doc-0-Gene
Caption: performed (Tables 2, 3 and 4) by designing PCR primers (Table S1, S2 and **S3**)  Selected homozygous and compound heterozygous variants of family MRQ15 and polymerase chain reaction conditions.(DOC)  Click here for additional data file

Genes (11): ADHFE1, ADORA2B, ATP11A, CMYA5, DCHS1, DENND2C, DPAGT1, SMOX, TAS1R2, ZNF502, ZNF589
Column: pone.0112687.s002.doc-0-Gene
Caption: families was performed (Tables 2, 3 and 4) by designing PCR primers (Table S1, **S2**)  Family MRQ11 selected homozygous and compound heterozygous variants and polymerase chain reaction conditions.(DOC)  Click here for additional data file

Genes (14): DLG1, DNAH17, DYM, EHMT2, NAA15, NME7, PLCD4, PPP1R9A, PPP4R3A, SACS, TEP1, UGT8, VAV2, ZNF227
Column: pone.0112687.s001.doc-0-Gene
Caption: in the families was performed (Tables 2, 3 and 4) by designing PCR primers (**Table S1**)  Selected homozygous and compound heterozygous variants for the family MRQ14 and polymerase chain reaction conditions.(DOC)  Click here for additional data file

Paper: PMC4236113
